Paper: PMC8748689 (part 7 of 9)
Gene lists read by software from the paper's tables and supplementary files (Rummagene). Names were converted to human gene symbols, whatever the organism studied; row order is not kept.

Column: 41467_2021_27651_MOESM5_ESM.xlsx-Supplementary_Data_2-Unnamed_50
Caption: correlation of their expression level with the ESTIMATE immune infiltration score (absolute correlation ≥ 0.**2**)  Supplementary Data 2
Genes (609): SEH1L, TP73, CTSC, ITGA8, IARS1, FBXO6, TLR2, PGD, POLR1B, IDO1, RAP1A, USF1, DYNC2H1, MMS19, IL10, RAB8A, IL2RG, USP22, IFNAR1, PRPF4, IRF2, RIGI, HLA-DQB2, EXO1, ST3GAL4, MDH2, VTI1A, FAS, CSK, SOCS1, CTLA4, TFAP2A, RUNX3, POMGNT1, RUVBL2, GMPPB, MOV10, IKZF1, HLA-DPA1, HLA-DQA2, IL2, TSN, CS, APEX1, ADRB2, HEATR1, KIR2DL3, FYB1, PIP5K1B, TBX21, LAT, IL4, RASSF5, GTF3C2, PSMA3, TRAP1, CXCL10, TNFRSF1A, KCTD12, HLA-DOA, TRAT1, POLR1G, PIK3CG, STING1, SUPT16H, BSG, LIFR, ITM2B, CEBPA, HLA-A, SAMD9L, FASN, BTNL8, BYSL, SPN, CD3E, GRAP2, CD244, EPB41, FCGRT, TMEM17, ERBB3, STK4, BATF2, SH3KBP1, RNF2, A2M, JUNB, TLN1, PFN1, TFE3, NCKAP1L, CTNNB1, CDC42, POMC, PCGF2, STAT4, MYB, IFNB1, FBL, IPO5, MAP3K5, RPS6KA1, HCK, UBD, ACTB, HLA-F, LYPD6, NFKBIA, CD79A, CSNK1E, HLA-B, PDGFRB, VIPR1, FOXK2, P2RY12, HSP90AB1, LYN, IKBKG, LILRB2, HLA-DQA1, UTP20, ANK3, HLA-DMB, LGR4, JAK3, VCP, FBXO22, FATE1, SPINT2, CD80, BATF, SMARCC1, DHX35, PLAUR, LILRA3, GBP1, TLR9, PDCD1LG2, SNRNP200, CHD4, CCR5, TNF, CAPZA1, CCL19, HDAC4, NME2, TIMM13, BCL10, PTPN6, LARS1, MYH9, ANXA6, MRPS17, KCNMA1, TMEM63B, KLRC4, STRAP, SYK, PRKDC, LCK, FGR, ETS1, ATIC, TLR3, SIGLEC5, CUL7, GRK2, KCNJ8, SSRP1, PRRG4, SMARCA4, SNX3, PTK2, PSMA8, EZR, ANKRD17, CEACAM21, IGF1R, DAPP1, STAT2, FCGR2C, NDUFS1, CYFIP2, LAIR1, PRPF40B, STAT1, ATP5F1A, ITGA4, ELMO1, FCGR3A, TAPBP, IL4R, DOK1, TREX1, ZNF146, CPSF6, IFIT1, SAAL1, UTP15, PRKAG2, PPP1CA, NFATC2, PRKAB2, PIAS2, HMOX1, KLRC1, TRIM28, PHB2, CCT8, IL5RA, IFIT3, CD160, TYK2, ACTR2, POM121, GTF3C3, AP1B1, TRAPPC10, TSR1, LTA4H, AP1S1, CCT4, CD2, GSK3B, RFC3, SOCS3, BCL6, SIRT5, ITK, SOX6, NCKAP1, TAP2, ARPC1A, DCTPP1, ARPC4, FCGR2A, CTNND1, THY1, ANXA11, WAS, PRMT1, PLCB2, PTPRC, ILF3, CD247, XRN1, BLNK, AKR1B1, CCR2, PIM1, SIRT7, LRPPRC, CCT2, EPAS1, DKC1, CCND2, LPAR1, PDCD1, FOXL1, DHX9, IRF9, PSMB1, GLT8D2, TCTN3, HFE, HLA-DRB1, TMEM33, CD82, USHBP1, WIPI2, TBCE, RORC, IRF8, SYVN1, RAB30, ZBTB16, OAS1, RPS18, CSF2RB, BTK, TNPO2, PES1, DOK2, CD79B, MYO10, DDB1, ESR1, RPL10A, CSTF1, HLA-E, HSPD1, MYL6, CD274, CD1C, CD3G, HLA-C, OCRL, CD33, ACTR3, NARS1, POLR1D, NFKB2, TRIM27, ITPRIPL1, COL14A1, HDAC1, CARD11, DDX55, PRKCE, VCAM1, ISG15, PSMA6, PSMB3, MSN, CCT5, IPO4, RBM8A, AOC3, CD5, CA14, NPM1, STX5, SHMT2, PPARG, GNAI1, IFIT2, PLEK, LGMN, EDEM1, DDX1, SPTBN2, RPGRIP1, GLUL, KIR3DL1, DOCK1, INPP5D, HLA-DRB5, UBE2D1, C1QBP, PRMT5, TRERF1, CYCS, BOP1, CD74, XPO6, KCNA3, RUNX1, CD1B, MAX, IMPDH2, UBA2, MCM4, IRS2, CREB3, CDK4, CCT6A, IL3RA, IFNGR2, TNFSF13B, PML, ATP5F1B, NLE1, CSE1L, CCT3, SAR1B, NTRK1, IRF3, PA2G4, CD28, NUP133, ADAP2, ATP1A3, PARP14, YWHAH, FH, SLC25A3, GRK5, VAV3, RPL7, TRAF1, PRDM1, OSMR, MR1, TRIP6, AHCY, TEK, POU2F2, CFLAR, CLU, YES1, RPL37A, TUBA4A, ARHGEF1, AGTRAP, CIITA, DHX15, IFITM1, IRF1, ARPC3, CTSS, ARHGAP25, TEC, CCR1, TTLL12, LCP1, IL12A, SP100, TYROBP, STAT5A, CD86, SMAD2, EIF3L, RUVBL1, CHERP, RPL4, UBC, SOX4, CD8A, IRF5, TMEM51, BTF3, CSF1, LGALS9, CASP8, PRKCQ, MS4A1, DERL1, IL12RB1, CTSD, TANK, NOP56, OBSL1, HLA-DOB, BIN2, NONO, IFNA21, IFITM3, PSMA5, NUP210, HERC2, SNRPD1, GATA3, AXL, NPHP1, CD93, USP19, KIR2DS4, STAT3, CBLB, EIF3B, CD4, RNF213, YWHAE, PEX19, PTGER3, ARF6, IKBKE, FASLG, IFNG, PTK2B, HSD3B7, PTPRCAP, CSNK2A1, LPAR6, SSR4, SCARA3, ARPC2, TRIP13, LRRK2, PSMB8, FCGR1A, RPL36A, SPI1, SATB1, ZNF317, WIPF1, HLA-DRA, IL1R1, GART, EEF2, PLCG2, DHX30, HLA-DQB1, MYC, PIK3R2, PWP1, MED20, CD3D, SOD2, HSPH1, PSMB5, RFX5, LYL1, RPS5, IPO9, SIT1, PIP4K2B, CSF3R, HLA-DPB1, VAV1, DCAF13, FLT3, CD38, GNAI2, PAXIP1, VDR, MYO19, RPGRIP1L, NOLC1, GFI1, PHF11, ZAP70, NUCLEOLIN, PNKD, EIF4A1, HSPA9, APBB1IP, TNFRSF1B, LCP2, POMT2, TAP1, HLA-DMA, SLAMF1, CTSZ, PHB1, FGD2, IARS2, CDKN1B, PAICS, YWHAG, CD1A, LILRB1, CAD, STAT5B, IRF7, KCNA6, PFAS, EIF4B, PIP5K1A, B2M, GRB2, IFNAR2, ARRB2, F5, MNDA, NFS1, IL2RA, VARS1, KLRD1, CXCR4, ISLR, SERPINA1, CD68, LILRA1, PNP, IFI6, PPP5C, FYN, CTTN, DNM2, HLA-G, IL7R, ERGIC3, ETS2, ACACA, IFNGR1, TRAF2, NFKB1, KLRK1, KLRC2, IL9R, SKAP1, CD1D, VWF, PTPN22, PDCD11, ASXL1, KIR2DL1, MAPK13, PVRIG, TREM2, FOXP3, POLR1C, HERPUD1, CLASP1, PSME3, SPTA1, ERAP1, RHOA, RAE1, HIVEP2, PSMB9, IL2RB, JAK1, PECAM1, NLRP1, CD8B, RBM28, ANK1, PPP1R16A, GSTK1, APOE, MYO5A, JAK2, CCR7, TRIM21, ILF2, SLC38A1

Column: 41467_2021_27651_MOESM5_ESM.xlsx-Supplementary_Data_2-Unnamed_52
Caption: correlation of their expression level with the ESTIMATE immune infiltration score (absolute correlation ≥ 0.**2**)  Supplementary Data 2
Genes (657): SEC24D, FCGR2A, TRIB3, CD93, GMPS, FCGR3A, DEK, HSPA1B, THY1, BOP1, SOD2, ATXN1, PIK3R3, XPO1, PECAM1, COPZ2, RNF213, RAB8A, IL2RB, POLR1B, P2RY12, PTPN22, TNF, IL3RA, HLA-DQA1, BATF2, LAIR1, RB1CC1, ABCF1, IFITM1, DNAJC16, SMARCE1, PSMD11, ISG15, CCR5, HSPA1A, TLR3, ARL13B, RFC3, NUCLEOLIN, TSN, MSN, PLCG2, CALM3, SUZ12, HSP90AB1, RFX5, GOLGA4, CTSC, LILRB2, HLA-DPA1, VAV1, STAT4, CHST8, DSN1, DCAF13, ATG12, ZNF146, NAA15, IPO4, COPA, STAT5B, PLEK, PTPRCAP, DDX18, LRPPRC, CD3G, KLRC1, KPNA4, MRPS17, ARHGEF1, DAPP1, ATAD3A, CARD11, CYFIP2, IFI16, OLA1, MRE11, SNRPD1, TAP1, USF2, PIK3R1, HLA-DQB2, BAIAP2, VMA21, CD1A, KCNA6, DARS2, TNFRSF14, SPN, UCHL5, COG6, PTK2, MAPRE1, ADRB2, HLA-B, ATAD2, FCGR1A, RANBP9, A2M, CSNK1E, NPEPPS, TRIM21, HLA-C, ERAP1, FOXP3, CKAP5, CD1C, LRRK2, CD81, INSIG2, RANGAP1, MED20, IL2RA, WASL, GSTK1, HLA-E, HRAS, ARFGEF1, BTK, WIPF2, H4C14, GRB2, FCGRT, KLRD1, KDR, ITCH, BATF, CCDC8, FGFR3, DDX1, IFIT1, VIM, FBXO6, PSMA8, HLA-DRB5, FATE1, JAK3, GRK5, NUP155, TEK, SP100, CD80, KIR2DL1, HLA-DOA, UBD, ACACA, NCBP2, PABPC1, DDX51, IRF9, TRAPPC9, ZBTB16, SLC1A5, IRF5, SAMD9L, KPNA3, GTF2B, IDO1, GATA2, APOE, LCP2, PARP14, RTN3, FGD2, DHX9, HLA-DOB, STK25, CSNK2A2, PSMD3, MAGEA1, DDB1, INPP5D, AP1M1, RUNX3, AKR1B1, NUP214, EIF3A, ATP6V1B2, SET, PRKACB, USP10, XRN1, CCR1, NLRP1, IPO5, SOCS3, MCC, USHBP1, CD1B, IARS2, HDAC2, CCT3, IL12RB1, STAT3, IFNAR2, TPP2, BLNK, RBM28, CCL19, HLA-DMA, TRIP13, SFPQ, STAT2, PRPF40B, PTPN6, SMARCC1, GAB2, CSNK2A1, GFPT2, HDAC3, KPNA1, SORT1, NCAM1, ATG4C, POMC, GHR, ANK1, ESR1, F8, RAP1A, TARDBP, TYROBP, GBP1, PSMB9, NR3C1, IFI6, VARS1, KIR3DL1, PIP4K2A, DHX35, TANK, IL2, EPS15, CXCL10, BCL2, DOK2, LNX1, CCT6A, CD4, TCP1, TFAP2C, CD33, CSTF1, MNDA, PTPRJ, A4GNT, CHERP, TAP2, GATA1, IL7R, KIT, ISLR, NUP43, HCK, SNAP29, FYN, ARPC2, LYL1, LIFR, CD160, PVRIG, SOCS1, DISC1, CD274, STX6, IMMT, H4C2, FAS, KIR2DL3, VWF, B2M, YWHAH, KIR2DS4, ADAP2, CD68, LGALS1, RBM8A, CCR7, CSF2RB, TAPBP, NEK4, MR1, STAT5A, DDX21, CD244, GABARAP, CEP250, ZBTB20, CSF3R, HLA-DRB1, AIMP1, RAB30, TLR2, DLG4, SKAP1, KCNA3, CTAG1B, TREX1, ANLN, SYNCRIP, NCK2, MOV10, NDUFS1, CCR2, PRPF4, STAT1, CPAP, POMT2, TRAT1, CD44, CD79B, FOXO3, LIMA1, LGMN, HNRNPA2B1, EDEM1, AOC3, YY1, KBTBD7, ANK2, GTF3C2, KCTD12, POLR1C, PRKAB2, NCKIPSD, POU2F1, CD1D, ZAP70, GLT8D2, ULK1, RHOA, CD74, REL, IRF4, OCRL, SEH1L, CYCS, HSD3B7, PRKCQ, SF3B3, AASDHPPT, PTGER3, NPHP4, ASMTL, GNAI2, PFN1, RASSF5, LYN, SMARCA4, NFKB1, ARRB2, WIPF1, KLRC4, IL2RG, RAB10, LPAR6, AP1B1, HSF1, ARHGAP25, TRAPPC1, KIF5B, EIF3H, PCMT1, LNPEP, PIP5K1A, HSPD1, ATIC, TNFRSF10D, CTLA4, RPS6KA1, RAD23B, TNFRSF1B, COPS5, PDCD1LG2, TREM2, HNRNPU, PAICS, PSMD4, ELMO1, CCT4, INTS7, AP1S2, RAB6A, IKBKE, VBP1, SPI1, NOP56, EIF3B, FCGR2C, CSF1, TNFRSF1A, CD247, TYK2, PML, KCNMA1, CXCR4, SLAMF1, HMGCS1, FASN, CSE1L, VPS54, LILRA1, KDM1A, GTF3C3, ILK, PPP1R16A, KCNJ8, FIRRM, ITPRIPL1, ETS1, LILRA3, NFATC1, NSFL1C, BYSL, ARHGEF4, MAP3K1, IRF1, ESR2, CD2, USF1, SUMO1, ACAT2, ITGA8, FYB1, IFNG, NONO, NUP133, CD28, CD8B, HLA-DQB1, KAT2B, TRAF1, NFS1, GATA3, IFIT2, COL14A1, SP3, CTSD, STK4, UBE2K, GABARAPL1, DKC1, PSMB8, PLAUR, LGALS9, RIGI, YWHAG, MED4, SYK, PTK2B, SPTB, PSMD14, HLA-DMB, XPOT, TMEM17, PDCD1, HERPUD1, PIK3CG, CD79A, KLRK1, LCP1, IL10, ARFGEF2, GRAP2, NLE1, NCKAP1, TUBA1A, ANXA6, XRCC5, SNRPA1, ITM2B, SREBF2, NFKB2, IPO9, LCK, PON2, ATM, TPR, CFLAR, CIITA, NTRK1, SPTBN5, GRIA1, TBX21, PSMD12, MYO5A, TNFSF13B, STAU1, UBE2V1, IGSF8, CHD4, MBP, IL5RA, CD59, ADSS2, IGF2BP1, IKZF1, NFATC2, CENPE, JUP, ERBB2, ATP12A, KLRC2, COG3, HSPA9, SSR4, TXNDC15, APTX, ILF3, STX16, SNRNP200, INTS2, DHCR24, FHL1, IFNGR1, SCAP, HSD17B12, CD38, SLC38A1, HEATR1, AHCTF1, IL1R1, IFNGR2, TTC28, MS4A1, STING1, KAT2A, RUVBL1, PSMD5, SH3KBP1, USP7, SLC39A4, GH1, PRDM1, CPSF6, CLIC4, EPAS1, CCND2, NCK1, CD9, CD5, NCKAP1L, FLT3, HFE, GOT2, HSP90AA1, HLA-DRA, ITK, HSPE1, TAF6, TLR9, ITGA4, GSK3B, CDC5L, JAK1, RAB5C, SIT1, MAX, HMOX1, OSMR, FAM91A1, POLR1D, LPAR1, IL9R, FASLG, GFI1, NUP210, CD8A, MAGEA6, BIN2, RAE1, HLA-A, SPTBN2, SGK1, IL4R, RPS21, AXL, PAG1, IRF2, FGR, SMC2, MDH2, HGS, FLT1, IARS1, FAM114A2, CTSS, CEACAM21, IPO7, WAS, LAT, DARS1, CDC73, RAD21, YWHAQ, FOXK2, RUVBL2, DLAT, MAP3K5, APBB1IP, TMEM63B, CBLB, IRF8, JAK2, CD3E, HLA-DPB1, POU2F2, MSH2, RCN2, YWHAZ, OXSR1, IFIT3, ASXL1, LILRB1, DDX55, CUL3, PTPRC, TFDP1, STRN4, PRMT5, PDGFRB, IRF7, TFE3, OAS1, GLUL, FH, AHSA1, VCAM1, CD63, DOK1, IL6ST, PLCB2, SIGLEC5, USP14, PHF11, CD86, YES1, SMC3, CD3D, HLA-F, HSPH1, IFITM3, CTSZ, TRIM28, CD82, RNF2, SERBP1, NFKBIA, RINT1, EPS8L2, ERBB3, PRPF40A, HLA-DQA2, TBCE, VPS52, AHCY

Column: 41467_2021_27651_MOESM5_ESM.xlsx-Supplementary_Data_2-Unnamed_54
Caption: correlation of their expression level with the ESTIMATE immune infiltration score (absolute correlation ≥ 0.**2**)  Supplementary Data 2
Genes (738): RFWD3, PIK3CG, PSMD2, ARPC2, COL14A1, PTGER3, NSD2, SEC24A, CD244, KLRK1, HSP90AA1, TTC28, CAD, COL7A1, IFNAR2, CXCR4, A4GNT, NCBP2, CALD1, NPHP4, YWHAZ, CD80, F8, TBCE, UPF1, FBXO6, SEC22B, LPAR6, B2M, LCP2, ARHGAP25, PLCB2, HSD3B7, STAT2, CLTC, CDC73, MAP1LC3B, PDCD1, TARDBP, STRAP, POLR1G, TAP1, UBE2I, TNFRSF1B, POM121, DDX55, SLC38A1, KAT2A, KIT, TLR9, PHF11, EIF3G, OAF, ADARB1, ILK, SERBP1, TUBG1, NCKAP1, TYROBP, KPNA6, NUP153, CD274, PLCG2, UBE3A, FCGR2A, CSNK2A2, FCGR2C, LRPPRC, ESR2, LAT, TAPBP, UBB, AHCTF1, HLA-G, ATP6V1B2, IFNAR1, STAT1, ARHGEF4, IRF7, LCP1, SEMA4F, CTAG1B, KDM1A, HLA-DOB, HSF1, TMEM63B, TSN, KCTD12, ERLIN2, TCP1, ATAD3A, ELMO1, FGR, CD1D, PRPF40B, RFX5, HNRNPU, HLA-F, RANGAP1, SEC61B, NR3C1, DDX18, KCNJ8, ZNF146, LAIR1, IL7R, TNIK, PDGFRB, TNFRSF14, GRB2, FYN, CD4, DAD1, CYCS, DARS2, PABPC1, CSNK1E, EGF, STX6, ASMTL, ERBB2, SCN2B, IFIT3, RUNX3, PSMC6, PRKCQ, ALDH3A2, CCND2, HSPD1, HSPA4, ADRB2, IFI16, BIN3, MPG, PLEK, VBP1, ATG4C, CD68, SPTBN2, ACACA, GSTK1, SPTA1, TRIM21, DAPP1, CALM3, CD160, GTF2B, HLA-DRA, SYK, HNRNPA2B1, KNTC1, VPS54, TFDP1, FH, CD86, CSF2RB, NONO, IGSF8, DARS1, PFDN5, APBB1IP, CD79B, TFRC, EDEM1, CCT4, PSME4, ERAP1, NETO2, TRAF1, SSRP1, NMD3, LGMN, MBP, ANK1, TUBA1C, RIGI, CD74, ACAT2, IL10, BCL2, ESR1, KBTBD7, LILRB2, PSMD12, LYL1, TRAPPC1, UCHL5, CTSZ, PIP5K1A, BCR, FCGR1A, ATAD2, CCR1, PAICS, ABCF1, DOK2, IL3RA, IFITM1, IL6ST, SH3KBP1, CCL19, RASSF5, STING1, CTSS, ITPRIPL1, PTPN11, CUL3, UBA52, XPO1, ANXA6, SPI1, CD93, PRKAB2, INTS2, MAX, LILRB1, MMS19, AASDHPPT, GTF3C2, RPL28, KLRC2, RB1CC1, RRM1, NFATC2, CD3E, ADSS2, FLT1, TXNDC15, IL4R, RCN2, PIK3R1, SFPQ, TPR, PTK2, CCT5, POMT2, VMA21, GATA1, NR2F2, HLA-E, DHCR24, DLG4, IRF1, ITGA4, SKAP1, MSN, TTLL12, ARPC1B, CAND1, NCAM1, TRIM28, PSMD4, LYPD3, SMARCC1, CFL1, SYNCRIP, CD3G, FASLG, KLHDC10, CCR5, PRPF40A, UBA2, SSR4, SAR1B, NFKB2, OAS1, CDC42, LMNA, CTSD, ARRB2, SIT1, NFATC1, ATP12A, KDR, HLA-DQB2, IARS2, VARS1, RNF2, FLT3, OLA1, NCK2, KCNA6, MS4A1, IFIT1, NDUFS1, SEC24D, RAB6A, CD3D, HERC2, CLASP1, FAM114A2, LCK, NUP43, UBR4, CD2, SMC2, DHX35, IPO4, HLA-B, SET, DOK1, KPNA1, MNDA, GATA3, SOD2, PCMT1, AKR1B1, IL2RA, GRAP2, PRMT5, CLTCL1, RANBP2, KLRC4, YY1, HOMER2, KIR3DL1, BLNK, PAG1, PTPRJ, RAB5C, LILRA3, HLA-DPA1, LRRK2, PAN2, CD63, CHD4, MR1, ZBTB20, IL2RB, IRF5, PECAM1, HLA-DQA1, GRIA1, KPNB1, CCT3, HEATR1, PSMA8, RUVBL1, SP100, STAT5A, CCR2, IL5RA, FOXO3, RAD23B, IGF2BP1, HSPA4L, STAT5B, TUBA1A, GOT2, COPE, SLAMF1, NLRP1, KLRD1, RHOA, KCNMA1, NCKAP1L, NDRG1, CD1B, XRCC3, DDX51, SPTBN5, HMOX1, EPS15, WDHD1, MCOLN3, DISC1, TNFSF13B, CD8B, PRDM1, RNF213, FGD2, TRIP13, SEC13, EGFR, IL2, TLN1, JAK3, PTK2B, HSP90AB1, PAK2, GSPT1, SYS1, PDCD11, ARFGEF1, GMPS, NOLC1, EPS8L2, HMGCS1, LILRA1, YWHAG, MSH2, CPSF6, CD8A, COPS5, LPAR1, NSDHL, GNAI2, IFITM3, ATR, SREBF2, ANK3, EPS8L3, SYVN1, ANLN, NUP205, CSF1, SF3B3, SLC1A5, HLA-C, CUL2, CSF3R, FAS, HLA-DPB1, RBM28, USF1, AXL, KIF5B, STK4, FATE1, A2M, AP1S2, PTPN22, IFNG, PDCD1LG2, STAU1, KIR2DS4, TFAP2C, CD1A, GABARAP, RFC3, CDC5L, INTS7, GAB2, LIFR, BIN2, CENPE, TREM2, CHST8, DDX11, CD247, BATF, FGFR3, RAE1, PSMB9, CD9, STAG2, CSE1L, IRF4, HSPA1B, STRN4, VPS52, RCC2, VAV1, NFS1, HLA-DOA, IFNGR2, HLA-DMA, NAA15, CD28, CYFIP2, PSMD11, IRF2, PARP14, IL9R, IKZF1, XRCC5, MAGEA1, IDO1, P2RY12, FANCI, IFIT2, PIK3R3, SUPT16H, ARRB1, MED20, CTNND1, ARFGEF2, HSD17B12, CUL4B, RINT1, BAIAP2, DTNBP1, CDKN1B, UBD, SMC3, PTPRCAP, CD81, DDB1, EIF4G1, HERPUD1, PFN1, YES1, BTNL8, IFI6, CD38, CKAP5, RAD21, IRF8, DCUN1D1, GRK5, SPN, SERPINA1, EFTUD2, USP7, CCNE2, NUCLEOLIN, CEP250, HLA-A, CPAP, FOXK2, CEP152, CCDC8, ITCH, SNRPA1, TRIB3, RAP1A, CD1C, TLX3, NFKBIA, FAM91A1, ILF2, USHBP1, FCGR3A, AR, RNF139, MYL6, GPR50, BYSL, JAK1, GTF3C3, EIF3B, IL2RG, USP14, CALR, ZAP70, NUP155, YWHAH, CD82, RIF1, CRKL, HLA-DQB1, IL1R1, WAS, BRCA1, KLRC1, ARL13B, BATF2, GFI1, HDAC2, DDX1, MYO19, YKT6, BOP1, USP10, GATA2, TAP2, CXCL10, SOCS1, PTPN6, OCRL, JAK2, SAMD9L, STX16, RPGRIP1, IARS1, SNRNP200, EIF4A3, WDFY2, PSMD14, FABP5, APTX, PARP2, OXSR1, PVRIG, RAB8A, SPTB, PIK3R2, ADAP2, KIR2DL3, RBPJ, TNF, CD5, NPEPPS, EIF3A, PLAUR, PFN2, TSR1, CTTN, MAGEA6, RPS9, TYK2, DDX21, JUP, FYB1, IPO7, CHERP, FIRRM, GLT8D2, HGS, FHL1, HLA-DMB, NUP160, GMPPB, PRKDC, CFLAR, CTSC, CD79A, INPP5D, KPNA3, MRE11, ZBTB16, RPL36A, KAT2B, SOCS3, PIP5K1B, XPOT, UBE2K, TNPO2, IL12RB1, CD33, RPS6KA1, CSNK2A1, CARD11, PSMD3, ITGA8, SERPINB4, PIP4K2A, ITM2B, HLA-DQA2, HCK, KPNA4, MAPK1, ANK2, FAU, THADA, ABCE1, NTRK1, TEK, IPO9, TLR2, KIF14, YWHAQ, SFN, FOXP3, ETS1, TPM1, SMARCA4, PML, TMEM17, BTK, CCR7, GFPT2, HFE, CTLA4, LNX1, NUP214, TRAT1, FASN, ATG12, TMED9, ULK1, ILF3, IPO5, RPS25, PRPF4, EPRS1, UTP20, IRF3, PSME3, GBP1, THY1, PRKACB, KCNA3, DCAF13, IPO13, RAB10, HLA-DRB5, VIM, ISG15, PTPRC, GSK3B, IMMT, PIP4K2C, ARPC4, POU2F1, SIGLEC5, KIR2DL1, LYN, KPNA2, AOC3, TRAPPC5, PSMB8, MSH6, SEH1L, TLR3, RAB30, HSPA9, NUP133, STAM, RBM8A, WIPF1, TREX1, DKC1, TBX21, HLA-DRB1, DHX9, ISLR, LGALS9, CEACAM21, VWF, AHCY, ANKRD17, VCAM1, LGALS1, HSPA1A, POLR1B, DNAJB1, PSMD5, MYO10, HRAS, CCT6A, IRF9, ITK, GART, SP3, SUZ12, POU2F2, HSPH1, NFKB1, ATP1B3, STAT4, TANK, APOE, WDR1, FCGRT, CIITA, DNAJC1, NUP107

Column: 41467_2021_27651_MOESM5_ESM.xlsx-Supplementary_Data_2-Unnamed_56
Caption: correlation of their expression level with the ESTIMATE immune infiltration score (absolute correlation ≥ 0.**2**)  Supplementary Data 2
Genes (1033): RASSF5, CTNNB1, NDE1, KCTD12, AP2B1, KEAP1, DLAT, PTK2B, ISG15, KLRK1, PRKAR2A, NTN1, KLRD1, SCCPDH, WIPF1, SCAP, IL2RA, LCP2, IRF9, WRAP53, CDK5RAP3, GTF2I, LCK, EIF3F, TPM1, HLA-DRA, PECAM1, NUP43, NFATC2, NLRP1, BRCA2, VAV1, IRS2, HNRNPM, EIF1AX, WBP1, HSPA1B, RBM28, ARPC5, CTLA4, HLA-C, PSMD7, TAF5, ADARB1, PRDM1, NSMAF, EIF4B, RCC1, CSK, VDR, CCR5, TFAM, ETS2, CAPN1, JAK1, RFC4, FBXW11, IRF1, CBLB, GOT1, ARRB2, RAB10, CDC37, BSG, DLD, PRKAA2, RHPN2, TRAPPC5, PIP4K2A, STRN4, ABL1, CD1B, RAB11A, CAND1, PTPRK, RPL38, PTPN22, HLA-A, TUBB2A, VAMP4, POU2F2, MAPK7, CD247, XPO6, EIF4E, TP53, DYNC1H1, TNF, YAP1, VIPR1, RPL28, AP1B1, ANKRD28, CFLAR, VMA21, KPNA6, UBE2D1, SVIL, ANXA11, SUMO2, MAPK14, IL12RB1, H1-2, POLR2K, GORASP1, NUDT21, DAG1, RPS15, EIF2AK3, DCTPP1, GJA1, SIT1, LILRA3, STIM1, STRAP, LCP1, TUBA4A, COPB1, CDK4, DKC1, PIK3CG, H2AX, VHL, GSTK1, VWF, IL10, TSR1, CD79A, FASN, CD79B, CTTN, USP22, SKAP1, PSMD3, CD68, ATP1A1, LYPD6, CD81, UCHL5, LGALS3, IRF3, TYROBP, EPS15, IRF8, PTPN1, COPE, HLA-DPB1, CRKL, AKR1B1, PRL, H4C8, PEX19, CTSD, APEH, ACTG1, GRAP2, STAT5B, FCGR2A, MET, DNAJC1, CXCR4, EPRS1, HBA1, STAT2, DHCR24, CANX, CTNND1, BMI1, SLAMF1, EIF3G, SPINT2, AREG, FOLR1, CD1A, KIF18A, SIRT1, PPP2CB, PIP4K2B, SPN, KIR2DL3, PIK3C2A, TLX3, MS4A1, LYN, KBTBD7, PTGER3, CRY1, RCN2, ANK2, FBXW7, CEACAM21, MTNR1A, PHLDA3, ZAP70, NUP160, HLA-DQB2, RAD23B, HFE, LMNA, PDCD5, NRAS, CDCA8, APP, USP19, WAS, SMURF1, CALD1, ETS1, H3-5, CD38, POLR1C, FYN, PACC1, OLA1, VPS54, BAIAP2, RBBP7, B2M, SYNCRIP, NDEL1, PHB1, SET, ESD, FCGR1A, TNFRSF1B, POMC, FLNA, GAB2, H4C16, HLA-DMB, ERAP1, NMD3, LILRA1, TRAPPC4, WWOX, PRPF4, KIF2A, IRF5, RTN4, ARPC1B, ST3GAL4, KRAS, PPARG, CYC1, PHB2, CCNA1, LGALS9, PRPF40A, HCK, FGD2, ATP6V0A1, CD80, ATG16L1, TRAT1, FOXL1, EXOC7, FAU, PDIA4, CLASP1, PREB, IPO5, CCR2, RAD23A, RAE1, SIAH1, HLA-E, TNPO1, RPS20, EIF2S3, HNRNPA3, CTSZ, MCFD2, GCNT2, ZNF146, MAZ, ATP6V1B2, PTCH1, SIRT7, HDAC3, PTPRCAP, AP1S1, PSMD2, SRP68, ELAVL1, NUP205, STAT5A, HNRNPD, ERBB3, PSMA8, VCAM1, ARPC3, RAB5C, RCC2, CREBBP, TUBB6, IFIT1, PRKCQ, PIP5K1A, TANK, ATP5PB, NFS1, DYNC2LI1, HLA-DOA, LAT, DYNC1LI2, MCM6, DOK1, GFPT2, OXSR1, GFAP, DYNC2H1, CALU, KITLG, TMEFF1, IFNGR1, PTPN6, HNRNPH1, CLIC4, CD33, PSMB5, USF2, EPHA7, PIAS1, WDR18, CD3E, RANGAP1, PNKD, CDC25C, TSC22D1, BTK, WDR11, NIPSNAP2, COPB2, CHEK2, RPS27A, IFNAR1, DOCK1, PRKAB1, RPS19, COL7A1, SACM1L, MRPL40, PLS3, PAG1, NOS2, ARHGAP25, GBP1, ATG4C, RPGRIP1L, WIPF2, PRDX3, XPOT, TRIM21, GPR50, FLNB, ATG2A, LRPPRC, FASLG, CEBPA, SKP1, PIK3R3, TNFRSF1A, CD3D, DDX18, RELA, SRD5A3, KIR2DS4, VEGFA, RAD18, TYK2, KDM1A, CD5, SCN2B, SNAP29, TRRAP, CSF1, NME1-NME2, DDX1, FLNC, PLAUR, RAB8A, RFX5, TOP2B, CSF3R, UBD, CCNA2, TMED7, BLNK, POLR2G, C11orf58, KHDRBS1, CHRNA9, LYL1, EPS8L3, AP2A1, DDX5, IL22RA1, RORC, WDFY2, RFC3, H3C6, CD59, XRCC6, TMEM51, CYCS, CIITA, TMED2, NCKAP1L, SOD2, INTS2, YWHAZ, ERP29, IRF4, GMPS, PCBP2, PLCG2, PTPN11, ACTR1A, AKR7A2, VIM, PIP5K1B, RPS16, DEK, PSMA7, ACTR3, STING1, STIP1, TFG, DYNC1I2, MYO5A, HDAC2, NANOG, FHL1, CUL7, EDEM1, GNB1, TUBA1A, UBL4A, KDR, SOX6, EFNB2, KLRC1, GNAI1, JAK3, PDHA1, GRIN2B, FBXO6, IFIT2, SORT1, MRPL44, CD1C, H4C5, TRAF1, TUBB, SRP14, GHR, PTPRC, HNF1A, FOXK2, RRM2, CTSC, TAPBP, NDUFS1, RNGTT, UBA52, TXNDC15, CD28, DNMT1, TARDBP, SIAE, NEDD4L, GLT8D2, SGK1, HLA-DQA1, ATP5F1B, HNRNPK, BECN1, JUNB, FOXP3, LPAR6, NR1I2, UACA, CDKN2A, CNTROB, LIG4, TRIB3, PAFAH1B1, RPLP1, CCR7, FAS, APOE, SPTBN4, JAK2, TPT1, NFATC1, MCM5, NF1, GOLGA4, RAB7A, TMED9, NUF2, NR3C1, RAP1A, RPL10A, UBA5, CD274, SHMT2, CD63, PFKL, CD4, APBB1IP, DDX3X, ITGA4, MAD2L2, POLR2J, BCL6, LGALS3BP, FOXO3, AR, PLEK, KAT2B, RIGI, LILRB2, TUBGCP2, KIT, ATR, CLTC, SERBP1, ATP1B3, MLST8, IPO9, KLRC4, MYO10, PRKAB2, NPEPPS, NAP1L1, EGF, IRF2, MAPRE1, IARS2, IL4R, PTPRJ, GRIA1, TNFRSF10D, MINPP1, TOMM22, TERF1, HOMER2, UBR4, TXN, CALR, STXBP4, SURF4, CCDC8, SLC25A5, OCRL, GOT2, KIR2DL1, ACTA1, DDA1, TMEM115, VTI1A, CDK9, MNDA, CA14, TM2D3, MLH1, POLR1B, SLC25A3, AP1S2, HOXB8, IDH3B, KCNMA1, GANAB, IARS1, TAP2, BTF3, TMEM33, AGTRAP, ITK, PFDN5, HLA-DRB1, IFNG, PGRMC1, HLA-DMA, CFTR, AHCYL1, POLR2A, HERC2, CD8B, IKBKB, HLA-DRB5, GHDC, KCNJ8, GRB2, BAG3, LRFN3, BCAP31, ANKRD17, GTF3C3, DSN1, FAM3C, RGP1, EIF1B, TBX21, ELMO1, FBXO22, CALM3, MAD2L1, EZR, LGMN, PRMT5, PCGF2, KLRC2, IMPDH2, PIM1, PHKG2, IFITM1, ALDH3A2, FKBP2, CDK1, DAPP1, SYK, LGR4, NRG1, CD55, CHD4, TRIP6, MCC, SIGLEC5, IL3RA, PVRIG, ARL1, RASA1, KIR3DL1, SNRNP200, HLA-DPA1, PLCB1, NDRG1, FAM241B, FLT3, CAPZA2, HLA-B, GTF2F1, MMS19, POLR2C, MAP3K5, RPL18, PLK1, IL2, IL1R1, TNFSF13B, UBE2D2, NUCLEOLIN, PRKDC, IRS1, RBX1, CD44, CEP152, CD3G, RUNX3, HLA-DQA2, EPS8, KAT2A, TFDP1, XRN1, NDUFA9, SERPINA1, POM121, CD160, YES1, HERPUD1, TBCE, SFPQ, PRKCD, FN1, PRRG4, SCARA3, LNX1, ADSS2, PLCB2, IL7R, MSN, SAR1A, DDX19A, MAP1LC3A, COPS4, SLC39A11, SOCS1, IDO1, FYB1, BCAR1, HIVEP2, XPO4, PDIA6, NCAPH2, ATF7IP, FBXO5, CAV1, DYNC1I1, STK25, LMAN1, TRAPPC6A, AURKB, PAK1, DHX35, NOTCH1, CCND1, IFNAR2, NFKB1, STAG1, VAPA, KLC1, LARP1, EXOC5, CD2, GFPT1, OBSL1, FSCN1, SEC13, CPAP, BATF, FGR, STAU1, PARP14, TBCA, CD244, GSPT1, PPP1CC, SP1, UVRAG, MED4, IFI6, CDC20, IL2RG, THOC2, DNAJA2, SPI1, STX16, CD93, GTF3C2, NXF1, AKT2, CNBP, HSD3B7, KDELR1, HARS1, AFP, GAPDH, ECT2, STAG2, YWHAQ, ANAPC5, PML, PDPK1, HLA-DQB1, ACTN4, PFN2, TRAP1, CAPZA1, PLCG1, ATG5, HSPA8, OAS1, RNF213, GALT, MAPK8IP2, SLC25A1, FOXA1, LAIR1, FH, PSMB8, RAB6B, PSAT1, SH3KBP1, DHX30, ZNF207, RUNX1, PSMA4, UBC, CDC73, TREX1, IFI16, DDX6, RPAP3, UHRF1, PDCD1, CD8A, HBA2, PRLR, NCK1, DCTN2, STAT4, SOX2, CDC6, RPL10, PDS5B, DERL1, GAB1, OSMR, TLR9, SEC23IP, ACTB, EGFR, CAMKK2, PSMB9, KATNB1, TLE1, RPL35, GATA2, MR1, ITGA8, ARHGEF4, RBM14, CUL4B, CAD, FTSJ1, INSR, IRS4, ACACA, IPO7, CHST8, EIF2B2, IL2RB, TLN1, ARL13B, HLA-G, SIRT2, STAT1, NUP54, GTF2B, ILF3, UBE2K, STK4, FCGR3A, PRKCZ, TNPO3, UBA1, KNG1, LIMA1, GRK2, RPL37, SPTBN2, MCM2, AP1M1, H3C4, SP100, DDX21, RBBP4, LARS1, UNC119, RPS17, TUBA1B, FOXM1, VAC14, MTNR1B, SFXN1, H4C2, RPS6KA1, IKZF1, HNRNPU, TMCO6, TFAP2C, CD9, LMNB1, CD74, RFC5, CXCL10, SMAD4, SSRP1, BATF2, ADRB2, AP1M2, SQSTM1, VBP1, CTSS, TMEM171, UQCRC2, MBP, PDCD1LG2, CD1D, EIF4G1, TEC, HMOX1, CSTB, SOD1, ATM, IGF2BP3, PPP2R1A, CASP8, DYNLL2, INPP5D, SREBF1, NEK4, MDH2, TCTN1, IRF7, PDS5A, SPTBN5, INHBC, SLC25A16, PPA1, EPS8L2, HDAC1, TNFRSF14, MATR3, AP2A2, NFKBIA, TREM2, RPL4, SYVN1, WIPI2, TLR2, SEC24B, PSMD10, USP10, HNRNPR, HLA-F, SEC24A, YWHAE, LRRC40, ESR1, POU5F1, ABCF1, IKBKE, SMARCC1, CCL19, CD86, ITM2B, TRA2B, CDKN1B, HLA-DOB, GOLIM4, LZTS2, DOK2, HMGCS1, P2RY12, RAD51, H4C4, VCL, HDAC4, SHC1, ADAP2, NONO, SMC1A, ARHGEF1, AHCY, EPOR, EIF3D, TOP1, RPL17, MYB, ERLIN2, SAMD9L, CCR1, DDX19B, LSM1, TRAPPC3, MAGEA1, LRRK2, MAX, TAP1, ATF1, HIF1A, DHX15, CPSF6, SMURF2, KCNA3, EFNB1, MAPK8, USO1, DEDD, TRAF2, DLG4, CUL5, NFKB2, CTAG1B, PTP4A3, BCL2, KPNA4, PSMD11, WDFY3, SRPRB, DHX9, WNK1, ERBB2, PRKACB, FCGR2C, ATP6V1E1, ATP5PO, NSDHL, PLXNA1, RAB1A, GTF2E2, HSP90B1, IFNGR2, TELO2, TCTN2, GNAI2, TAF9, RPGRIP1, NSD2, TUBA3D, ATXN1, GFI1, HEATR6, RRM1, PDGFRB, PHF11, CSNK1E, TFRC, PDCD6, LILRB1, F8, ACO2, DDX11, CSNK2A1, ABI1, SUPT5H, FUS, ARPC2, PON2, SMARCE1, CSF2RB, IFIT3, MSH6, EZH2, ENO2, ANK3, MCM4, PPP1R16A, RPL7, BIN2

Column: 41467_2021_27651_MOESM5_ESM.xlsx-Supplementary_Data_2-Unnamed_58
Caption: correlation of their expression level with the ESTIMATE immune infiltration score (absolute correlation ≥ 0.**2**)  Supplementary Data 2
Genes (857): GORASP1, GOLGA2, RCC2, CCL19, SLAMF1, MAD1L1, CD247, VMA21, SIRT7, MAPK13, H3C6, SATB1, HSD3B7, RIOK2, MCM5, PDIA4, RFC2, HLA-B, POMT2, SRC, NASP, PDHA1, XRCC6, B2M, RPS9, CDK2, PSMA6, CSF3R, TRAF1, AIMP1, LILRB1, ARHGEF1, TAP1, SKAP1, FOXP3, MAP3K5, SNCA, PSMB1, HIF1A, PSMD7, SOX4, RTN4, RFC4, STAT6, RPS8, CIITA, VPS53, IRF2, AREG, SORT1, IL3RA, LDHA, PCNA, MCM3, CLASP1, CD244, GFPT2, PML, ARL1, PECAM1, GFPT1, TP53, ACTN1, PTK2, HLA-DPB1, CCNA2, ARPC4, YWHAH, INSR, ARHGAP25, INHBC, ITK, STMN1, CNIH2, KLHL8, TLR9, ARPC3, WDHD1, DHCR24, TRAT1, PLCB2, PIP4K2A, IFIT1, TRAPPC9, MYB, DDX51, STAT3, BAG3, ACACA, WIPF1, DOK1, IFNGR1, IFI6, INPPL1, CD68, REL, TNFRSF14, LNX1, PSMD11, KARS1, CIP2A, HLA-DMB, BUB1, ENO1, SIRT5, LILRA1, RALA, USF1, ISG15, VPS52, BATF, ARPC5, CALD1, KLRK1, ESR2, PAXIP1, DYNC1LI2, APBB1IP, RPS3, PHLDA3, SAAL1, ARHGEF4, KCNA6, AP1M1, KCNA3, SNRPD1, DDX1, PDIA3, FLNB, HLA-DQB2, RUNX3, HSPA9, AHCTF1, ATP1A3, LAGE3, S100A11, FEN1, ZNG1A, NME2, SAMD9L, STAT4, PFN2, FHL1, PSMB4, ARRB2, RAB36, CCNB2, VEGFA, PPP1R16A, TEC, TPM3, APOE, STK25, JAK1, TLN1, DHX35, CD274, LARS1, POU2F2, IL22RA1, COG1, SCAP, PRKCQ, EIF2B2, SYS1, TRAPPC6B, KIR2DL1, RXRB, IKBKE, TRAF6, GOT2, CASP3, ALDH3A2, FOXM1, NUP93, HFE, SEC23A, CD38, ANXA1, UBE2D1, KIF2A, ERLIN2, VPS54, IDO1, CD55, PSMA4, MCFD2, KPNA2, LGALS3, CORO1C, IRF5, FCGR3A, CEACAM21, FGD2, OAS1, IL2RA, KDR, RAB6B, ARPC2, SCFD1, DNAJC16, DNAJA2, GTF3C2, DDIT3, MRPL44, ARPC1B, SPTBN2, BUB1B, OCRL, DDOST, NLRP1, KIR3DL1, VAV1, GOSR1, FANCI, DTNBP1, PTP4A3, CD82, IFNGR2, TUBA4A, ARF6, STK4, TUBA1A, PDCD1, NFKB2, HLA-DQA1, USP19, PSMA8, TMEM51, GNB1, IRF4, TP73, TGFBR1, RANGAP1, HSP90AA1, SIAH1, CFTR, RORC, HLA-DRB1, STRAP, IL4, SIT1, BUB3, YWHAE, PIP4K2B, HSPA5, TUBA1B, EXO1, CDCA8, IL1R1, RRM2, ADARB1, CLTCL1, STAT5A, TMED10, RBBP8, LYL1, PTK2B, HLA-C, NUP62, SPTA1, TTC13, CD5, CACYBP, GOLGB1, GOLGA4, PARP14, NPHP1, NFS1, VCP, MYO10, COPZ1, SPP1, SH3KBP1, TFAP2A, KLRD1, H1-2, DERL1, IFI16, BCL2, SIGLEC5, RPS12, RPLP1, SPN, VCAM1, LARP1, LGALS1, CD8B, SOX6, PCGF2, SHC1, FASN, NUP210, P2RY12, IRAK1, IRF1, SERPINA1, USO1, RAB8A, NDEL1, PFN1, BIRC5, MOV10, CLIC4, HNRNPAB, FYCO1, ULK2, SKA1, HTR6, CAPZA1, PTGS2, VDAC3, ALDH9A1, IFNAR2, PAG1, EIF4A1, PEX19, SFPQ, WBP1, AURKA, GNAI2, IL5RA, DCUN1D1, DAPP1, TXN, RAD51, NSMAF, CDC6, CENPA, ATP6V1B2, LPAR1, F8, A2M, CFLAR, HMGCS1, PWP2, NCKAP1L, OSMR, CTLA4, PSMA2, SCARA3, PAICS, PLK1, ACTR1A, CD3E, COG3, NARS1, AKR1B1, GAB2, DTL, STAU1, LYN, RPL36, RHPN2, PSMD1, ACTB, SP100, ADRB2, LTA4H, POLR1C, AASDHPPT, UHRF1, SLC7A3, NF1, PIK3CB, CD1B, TAP2, ERBB3, CCNA1, GTSE1, MNDA, EED, CRY1, PSMA1, AKT2, GBP1, EPOR, SLC2A4, POLD1, IL2RB, CDK1, ARHGDIA, YWHAZ, PRKAA2, HLA-F, HNRNPF, RDX, IRF9, ITPRIPL1, TNPO2, HLA-DOA, SEC63, ABL1, UBE2I, CSF1, CCR1, FYN, HNRNPC, IKZF1, ITGA4, TREX1, CD8A, GLRX5, RPS2, PDPK1, PSMB2, LGALS3BP, ACTR3, IL10, CALR, RPS20, RANBP1, NPHP4, PSMB8, TYK2, TMEFF1, SACM1L, GRAP2, PTPRC, PRMT5, PLCB3, NETO2, CFL1, PSMD13, DDA1, PAK2, FN1, IFITM1, NTRK1, MYO5A, H4C16, UBD, FGR, IL12RB1, CEP250, CDC25C, NSD2, MAP2K1, H4C13, KIF2C, WAS, POMGNT1, KLRC4, H2AZ2, LILRA3, TBCE, NAP1L1, RAN, IL2, MED20, SSR4, RHOA, KIR2DL3, RBX1, OAT, RNF213, HLA-DPA1, PSMC2, PABPC1, CTSC, SLC39A11, LGALS9, GNAI1, ATP1A1, NRAS, YES1, PYGL, CCR7, IL4R, GOLGA1, MCM6, PCBP2, STIM1, CNNM1, FLT1, PLEK, PICALM, BTK, MS4A1, FOXL1, TUBA1C, PTPN6, BRCA2, LMNB1, DIABLO, HERC2, FLT3, TXNDC15, UBA5, POLR2D, JAK2, PPA1, PTPN22, ANXA11, EIF1AX, CTSZ, RPS11, CASP8, YWHAB, FCGR1A, LIMA1, INPP5D, CHEK2, BLNK, FLOT2, GTF2E2, CARD11, ESD, ACTR2, FABP5, MET, EIF6, IPO13, UBA52, CD1C, UXS1, CD33, RPGRIP1L, TNF, FYB1, TMED7, GHR, CA14, TYROBP, ERAP1, TAPBP, STAT1, HLA-DRB5, POLR2C, TXNDC17, CD79B, CTNND1, YAP1, TUBB6, GSTM3, CTSS, PVRIG, TLR2, RPS29, DYNC2LI1, PSMA3, CD2, LMNA, CCR5, CD1A, CD160, ATP1B3, NT5E, RAP1A, SP3, ZAP70, WDR1, KCTD12, HMOX1, MCM4, GTF2I, UBR4, SMURF1, PIK3C2A, IL9R, UBE2N, AR, PEBP1, HLA-DRA, AXL, DISC1, PSMB9, RPLP0, IQGAP1, RPLP2, PRPF40B, KLRC1, GRB2, CCT8, RABGAP1, IFNG, RAB41, SPTBN4, DYNC1I1, PFAS, PNP, LYPD3, IRF8, NEK9, TUBB, SCLT1, RPTOR, CD80, PACC1, UNK, IL2RG, EPB41, WDFY3, HLA-G, DOK2, E2F4, KIF18A, NCAPG, FASLG, CDC42, CXCR4, SOCS3, CD3G, CLIC1, TTC28, ETS1, MYH9, BCL10, KIT, TRIM21, RCC1, PDIA6, CDC20, UBE3A, IFIT3, BCAR3, SUMO3, TMED2, POLR1B, SREBF1, APP, ABI1, HDAC1, GTF2B, TRAPPC6A, H4C8, AP1B1, ATP5F1B, BATF2, STING1, FLNA, CLIP1, ADAP2, BTRC, NFATC1, BRIP1, WWOX, IFIT2, ATM, APPBP2, SMAD4, ATP6V1H, PTPN1, IRF3, SIAE, IRF7, KIR2DS4, SOD2, SOCS1, EIF4E, LIFR, THOC5, CD4, FAF2, CENPE, RPS15A, CHST8, GANAB, ACAT2, KIF14, PCLAF, PSMD4, AHSA1, PIP5K1B, TNFSF13B, EDEM1, PPP4C, KCNMA1, PLCG2, PDK1, ATP6V1E1, YWHAG, TCF3, GH1, PLXNA1, TNFRSF1B, KLRC2, PRDM1, PGRMC1, STAG2, PTCH1, GALT, RPGRIP1, NUP85, LCP2, RPL28, DYNC2H1, PCBP1, CSTB, EEF1B2, HLA-E, SNTA1, CYFIP2, RNF170, MSN, COG7, PDCD1LG2, AP1M2, PATZ1, CD79A, FCGR2C, CD86, SAE1, TFAP2C, NUF2, RELA, MYC, CUL5, CDKN2A, RFX5, NFKBIA, MAD2L1, HCK, BCL6, AURKB, RUNX1, MME, TM2D3, CSF2RB, ANLN, STAT2, LAT, CD28, FIRRM, RASSF5, EGF, TMEM63B, SNRPB2, CTSD, PTPRCAP, IRS1, EDA, KBTBD7, PRKN, HLA-DOB, PAFAH1B1, ANK1, TCTN1, ATP6V0A1, LILRB2, HSP90B1, TAGLN2, GATA3, LCP1, IL12A, RBPJ, ARRB1, JAK3, CNIH3, NFKB1, GFI1, SPTBN1, NUP107, PIK3CG, VARS1, F5, DYNLL2, HLA-DQB1, RNGTT, CXCL10, CLU, SERPINB4, PIAS2, IRS4, PSMA7, SCARB1, SIN3A, HELLS, ATG10, SGTA, LPAR6, IL7R, ANXA2, HLA-DQA2, NEK4, RAC1, TCTN2, MAX, ATG12, SFN, RPL13A, RPS19, NIPSNAP2, DYNLL1, ATIC, PIM1, VDR, EZH2, KNTC1, CCNE2, CSK, HLA-DMA, DARS1, H2AX, DNAJA1, HLA-A, AP1S2, ACADM, TRIP13, PRDX3, LCK, SPINT2, ARV1, CD3D, TUBB3, PLAUR, RIGI, TMEM115, DCTN4, EIF2B1, CUX1, RTN3, GOLGA5, PSMA5, RNASEH2A, ETS2, TCTN3, FAS, HSD17B12, SPI1, IKBKG, OAF, TNFRSF1A, DOCK1, CCR2, DNMT1, CANX, USP22, TUBB2A, FCGR2A, NDE1, TBX21, CBL, CD74, AHCY, STXBP4, TREM2, SMAD2, AP2A2, ATP6V1C1, MKLN1, TOP1, PSMB3, AP2M1, OBSL1, SMURF2, GRK2, IFITM3, MAD2L2, MAPK8, BIN2, PAN2, LAIR1, FBXO6, WASL, SLC1A5, COL7A1
